Paper: PMC4141906
Gene lists read by software from the paper's tables and supplementary files (Rummagene). Names were converted to human gene symbols, whatever the organism studied; row order is not kept.

Column: hep0060-0908-SD1.pdf-0-Gene
Caption: Supplementary
Genes (5): GAPDH, S1PR1, S1PR2, S1PR3, SLC10A2
